Paper: PMC6086841
Source: Rummagene, which extracts columns of genes from supplementary tables. Genes are given as human symbols even where the study used another organism, and not in the table's order.

Column: 41426_2018_143_MOESM6_ESM.docx-1-Gene
Caption: staining, FISH analysis and immuno transmission electron microscopy, respectively (details are provided in Supplementary **Materials and Methods**)  Supplementary materials
Genes (9): ABCB11, ASGR1, CYP3A4, FAH, GAPDH, HNF4A, SERPINA1, SLC10A1, TTR
